Paper: PMC9822106 (part 99 of 178)
Source: Rummagene, which extracts columns of genes from supplementary tables. Genes are given as human symbols even where the study used another organism, and not in the table's order.

Column: pcbi.1010761.s009.xlsx-Epi_GEMs-V3234
Genes (44): NRL, CCNYL1, MLYCD, NUP98, PLAGL1, MPHOSPH9, CUL4B, CAMTA2, IP6K1, KLHL26, PAGE2, SERAC1, PPP1R14B, FCHSD1, SLC9A8, FCHSD2, CAPG, SCLT1, PTGR3, PIGN, P4HA2, STAMBPL1, CALHM2, PAQR3, CPSF2, MT1M, CDC42EP3, NBPF12, PHTF2, ABCA1, TSC1, CCDC30, ZNF256, BRD10, TRIOBP, IL1R2, CORO7, HPS1, DNHD1, LYN, P2RX5, KMT2B, UBA1, HSP90AA1

Column: pcbi.1010761.s009.xlsx-Epi_GEMs-V3235
Genes (46): CXCL2, BCAT1, GPRC5A, NFKBIA, ASB1, PRKAB2, RABL2B, MRPL10, MTM1, ZNF394, ZNF384, DIABLO, CXCR3, PSEN1, DCP1A, ADGRF5, PDP2, AURKB, PDE4DIP, BNIP3L, KLF10, MBD6, NKAPD1, RBM12, MED26, CNTRL, ST3GAL2, FAS, TBC1D4, SLC25A38, ABCB10, ZNF800, PDLIM4, ZNF776, FXYD1, TNRC18, CCNK, NINJ2, RNPC3, ARHGAP27, LILRB2, CKAP2, PDK4, HECTD4, SPINT2, ZFYVE26

Column: pcbi.1010761.s009.xlsx-Epi_GEMs-V3236
Genes (42): TANGO2, HAS2, CDKN2C, EHMT1, SLC35E3, RNF41, IGFBP5, CCL19, ABCD4, SFSWAP, ICAM1, TRIM52, PELI1, STXBP5, IFI27, CTCF, RIMKLB, EFNA1, KIF21A, XKR8, PIKFYVE, C2, JHY, NOP9, ZNF92, MLLT10, AP1S2, TRAPPC14, TOP3B, HELB, USP7, PNPLA8, TAFA2, PRIMPOL, FMOD, PAXIP1, GPHRB, DOCK5, HDIP1, DAAM1, ZNF500, FLVCR1

Column: pcbi.1010761.s009.xlsx-Epi_GEMs-V3237
Genes (49): ZNF557, YY1AP1, TMCO6, ACKR4, BHLHE40, SLC27A3, ZNF567, ING1, C9orf72, COG3, TTC32, MRNIP, PID1, DSC2, EIF2AK3, GRAMD1B, WDR37, FRMD3, HDIP1, DSC3, POMT1, ZNF577, CAV2, ZCWPW1, PPM1M, ALDH3A1, PLEKHM1, THAP7, RIF1, CYP1B1, ZNF324, HERC3, PRXL2A, NOMO1, ZMYND11, APH1B, POGZ, LASP1NB, PTGIR, SLC36A1, SPAG9, ZNF682, CCL21, HEATR5B, AGO3, ZNF432, ZNF549, TRMT1, CD72

Column: pcbi.1010761.s009.xlsx-Epi_GEMs-V3238
Genes (40): SYNM, STARD9, CAVIN1, HEXIM1, TIA1, CMTR1, ASXL2, DSE, MIA2, POGZ, ZNF217, ARHGAP12, IRF2BPL, SERTAD2, DPY19L3, RECQL, MYL11, ACKR4, GBP3, WASHC2C, SBK1, USP22, PLA2G6, PTGIR, DCTN4, NUDT16, UBLCP1, RRAD, ATP6V0A2, GNPAT, LIPT1, CCNT2, SHISAL2A, BCO2, UBN2, SLC33A1, OSCAR, ADIRF, CRTAM, IFI6

Column: pcbi.1010761.s009.xlsx-Epi_GEMs-V3239
Genes (45): SAMD10, FAM193B, RRN3, CRTC1, LRRC14, RAB3D, ZKSCAN8, RASSF7, L3MBTL3, STC1, ZNF2, ACTA1, PUM2, MR1, KAT6B, UVRAG, ZNF736, CCSAP, LARP4B, RHEX, EPCIP, ZNF790, IGFBP5, COLEC12, ATP1B3, TRAF6, SLX1A, AKT2, KLHDC10, ZBTB48, DOP1B, MT1G, PEX1, MEGF9, SERF1A, CCDC50, TAS2R4, SLPI, ZNF597, PPIAL4G, LRRC8D, FAAP100, PRKAA1, AMFR, PRKCA

Column: pcbi.1010761.s009.xlsx-Epi_GEMs-V3240
Genes (43): CD55, IL1RAP, ZNF529, QTMAN, CENATAC, ZNF568, VWA5A, SC5D, EHBP1L1, SLC25A30, HPS4, BNIP3L, CALCRL, F2RL3, SLC9A9, INSIG1, GPD1L, TMPRSS2, SEMA3B, SETD4, F8A1, ENG, FBXO31, EDRF1, SOCS3, VWF, ERCC6, ANGEL2, FNDC3A, FRAT1, COL8A1, SLC4A8, COG2, MOAP1, LY75, TUBA1B, LMBRD2, TMEM116, ZNF320, FGD4, ME2, LDLRAD4, USP28

Column: pcbi.1010761.s009.xlsx-Epi_GEMs-V3241
Genes (39): SUPV3L1, DZIP3, MROH8, ARHGEF7, GXYLT1, SNCA, NTHL1, NR3C1, AHR, HASPIN, MAN2B1, RAB12, IFITM3, TIMP2, NABP1, UPK1B, CIDEB, HES1, RNF4, EDEM1, FRZB, SYMPK, SUMO4, ZNF526, TRAPPC9, SERPING1, EDN2, KLHL24, TRAPPC5, NAP1L5, ZBTB38, MGP, EAF2, SYNJ2BP, ABHD5, CDK5RAP1, ACBD4, ATE1, MKNK2

Column: pcbi.1010761.s009.xlsx-Epi_GEMs-V3242
Genes (47): SLC38A12, AFAP1L2, SNRNP48, POLK, METTL4, RPS6KA4, TNFRSF9, PMP22, DNASE1L3, DGKA, DMGDH, NEO1, JMJD6, ZNF451, KAT6A, IST1, NPL, LYRM9, CPVL, H2AC6, DCP1A, DBF4, RUNX1T1, CENPF, ID2, TXNDC16, HILPDA, ECE1, ZNF766, INKA2, TAF3, ZSCAN26, ZNF773, FST, DPYSL2, SWT1, RNASEL, PRKCQ, CLEC16A, OGG1, ZNF141, MT1X, DYNC1LI2, FOXK2, ARHGEF2, PPP1R15B, ZNF736

Column: pcbi.1010761.s009.xlsx-Epi_GEMs-V3243
Genes (47): MT1E, HSPB1, KAT8, FBRS, ZNF347, ARHGAP27, IL11, JDP2, MEF2C, MAP1LC3B2, KDM4B, TVP23C, H2AX, RPAP1, RECQL, PKIB, KRIT1, IFRD1, TGFBRAP1, PUM1, RYBP, RPL7, FURIN, RHCG, CCDC159, CNOT4, ATXN1L, CKAP2, HDDC3, STRADB, C5AR2, SERAC1, R3HDM1, RGS14, TRMT6, FBXO3, MYO1F, GPAT4, ZBP1, TBC1D4, GPD1L, TBC1D20, ZCCHC8, GOLGA7B, ATG9A, DRC8, CDK17

Column: pcbi.1010761.s009.xlsx-Epi_GEMs-V3244
Genes (43): SHPRH, IL2, KRT7, ETFDH, TBK1, COP1, TLE3, SHLD1, AGA, DYNC2I1, RPRD2, PCSK5, AMT, ZNF267, AJM1, HACE1, AP3S2, ABCG1, KPNA2, H2AX, SPATA20, ENPP4, RNF214, RANBP2, NSUN3, RNF170, POLR2M, TCF20, WASHC1, FBXL4, GPBAR1, ZNF747, STK26, ERO1A, PNPLA6, POLI, KDM5D, MRI1, TCF7, CDKN1C, ARID2, ZNF550, PRPF39

Column: pcbi.1010761.s009.xlsx-Epi_GEMs-V3245
Genes (43): DGKA, RABL2B, MAN1C1, ARSA, CCL20, RRAS2, FGD3, RAB31, SHTN1, ZCCHC2, NR1D2, GCLM, ACTL8, FGF7, AGAP2, GSE1, BRF1, TNFAIP3, ZNF770, ADGRG3, FANK1, ZNF551, ZNF77, ST3GAL1, TRAPPC8, ANKFY1, URI1, RBL1, HBA1, CXCR3, DGKQ, MBD6, KLF11, JAM2, PCYT2, RGS2, LIPE, MAML1, MYO5A, ALDH1A3, PRKCD, NAA25, VCAM1

Column: pcbi.1010761.s009.xlsx-Epi_GEMs-V3246
Genes (41): CLOCK, ARRDC4, ZNF92, PHKG2, GKAP1, AGO2, METTL16, ABCA2, ITGA6, XPO7, SLC24A1, XRN1, NAPEPLD, PRCD, FUOM, SPRTN, IGHMBP2, SERAC1, VPS18, RNF138, HCK, PURB, RNF141, NLRC5, SEC24D, TSC1, GSE1, CMTM4, MATK, ARSA, RIMKLB, DPP8, ZNRF2, PRKAG2, TYK2, MAML1, UBE3D, DSE, SH2D2A, RSAD2, DDIT4

Column: pcbi.1010761.s009.xlsx-Epi_GEMs-V3247
Genes (46): CYB5R5, PYGO2, AOPEP, SLC36A1, PARD6B, CLEC4D, TRIOBP, TRAPPC14, ANKRD37, RBM48, CXCL3, PBX4, RAD17, CDA, RFESD, DUSP6, SLC2A1, ELP2, EXOG, VPS39, MRNIP, BASP1, MDM4, NXPE3, IKZF2, PTAR1, NLRX1, ZNF234, NPL, MPZL2, TUT7, LRIG1, GPR183, GCNT4, PXN, RPS3, RABGAP1, SAMD4B, OTULINL, TATDN2, IL11, IFI44, TMX3, ABLIM1, RHOQ, ZXDA

Column: pcbi.1010761.s009.xlsx-Epi_GEMs-V3248
Genes (46): VIPR1, DGKD, SDCBP2, EFEMP1, SAXO6, DNAJC5, LAMB1, SMG7, HEXD, MYLIP, BCAS3, METTL22, MYO5A, DCN, DIO2, TTC32, RPS3A, MAP2K6, ARRDC4, SFSWAP, SEC23IP, USP35, ME2, ABCB10, STK38, RAD51D, TNFRSF12A, TNNC1, TM4SF1, SLC8B1, PRMT9, SYT15, ARL17B, SLC35A1, MPP7, ACKR1, LCORL, UBXN11, HMBOX1, SOCS5, ZNF12, PHAF1, MKLN1, CCDC88B, LRRC17, SOCS3

Column: pcbi.1010761.s009.xlsx-Epi_GEMs-V3249
Genes (45): DDX10, STAT5B, ST3GAL5, SLCO2A1, MBD2, ATXN2L, ZNF398, NAA30, IL11RA, TSC22D2, ZMYND8, KLRB1, CHI3L2, KRI1, SYS1, CYB561D1, NPAT, PIGN, LDLRAP1, OCLN, ARHGAP18, HYCC1, PAXIP1, U2AF1L4, KAT7, SLC45A3, DIP2B, YOD1, DNAAF9, FICD, ST6GAL1, C11orf96, DENND1C, NRP2, ESF1, SLC71A2, DRAM1, DFFB, RAB33B, KLHDC1, STARD3, GPX3, FUT4, RCN3, KDM4B

Column: pcbi.1010761.s009.xlsx-Epi_GEMs-V3250
Genes (42): ACSL4, NOL4L, FAM76B, VPS45, C19orf33, TRIM35, BCL2L14, CMC1, KCNMA1, SLC7A6, ZNF784, ZNF766, ARRDC4, KLF9, RABEP2, SDC1, ACSL1, MTF1, LOXL2, TMEM127, ZBTB35, ITGAX, CXCL8, ACKR4, KIAA0513, ZSWIM9, DDIT4, TMEM144, ZNF234, UBOX5, RNF38, PPP2R5E, ADA2, BICDL1, MICAL3, GDPD5, ZNF267, FKBP15, C1R, LRRC8D, SCX, SETDB1

Column: pcbi.1010761.s009.xlsx-Epi_GEMs-V3251
Genes (41): CLEC4A, SGMS2, GALK2, THAP2, FGD4, PNPLA8, MTSS1, MADD, PLAC8, NPIPB4, FBXO41, HECTD4, KLHL27, S1PR5, PHF12, CALCOCO1, CNTNAP3B, LAMB2, MYCL, RND3, CLDN3, UBE2W, LRRC37A2, NCOA6, GAN, PTGDS, CMTM4, ZNF335, INTS15, WHAMM, CLDN14, DUSP2, TMEM170A, ITGA6, TFF3, BBIP1, COP1, LSR, BCAT1, PIK3C2A, MSL2

Column: pcbi.1010761.s009.xlsx-Epi_GEMs-V3252
Genes (43): SP2, ANKRD22, POSTN, ZNF571, TAF4, SBF2, NDOR1, TOP2B, MVB12B, MBD5, UBE3D, BTBD7, CHD3, SYNC, KCTD13, TOP3A, ZMYM3, SPTY2D1, IFT38, NAA25, SPARCL1, SLC40A1, TSHZ2, RAP2C, ASB1, BMP2K, EGFL6, NR1D2, GAK, MYO6, DHX38, C5orf22, TFR2, AGA, DHX34, NUDT16, IL6ST, ZNF559, ADH7, SPEF2, MAGT1, TOPORS, VSIG1

Column: pcbi.1010761.s009.xlsx-Epi_GEMs-V3253
Genes (41): TMEM170B, PRPF3, VNN1, ANKHD1, ZNF692, OLFM2, ARID3A, CD101, RAPGEF6, ANKDD1A, RNF111, CCN5, CCNY, TTC31, UHRF2, COL8A1, NEO1, SLC25A20, NOSTRIN, NSMAF, NXPH4, APP, MGP, MED26, TNFRSF25, FAR1, WWP1, ARL8A, RHBDF2, MTHFR, LPCAT2, USP10, NUMA1, PLB1, LAMC2, PNPLA8, CSTF2T, SAMD8, DTX3L, ATP9B, CIMIP2B

Column: pcbi.1010761.s009.xlsx-Epi_GEMs-V3254
Genes (47): PDLIM3, PILRA, CDC14A, S1PR1, PPIF, NUDCD3, SNX30, SCG5, NECAP1, CIPC, PER1, CSF1, NCOA1, OPN3, ABCA4, EDRF1, TRRAP, DPYD, CGRRF1, PPP1R16B, TUBA1C, LPCAT2, CCNT1, HGS, CMTR2, DCN, AK9, NEXN, PBX3, PPP3CB, ZC3H7A, NOD2, ZNF747, VRK3, MYEF2, KRIT1, MRNIP, TTC39B, ABHD14A, GPR183, CCPG1, VEZF1, AGPAT3, SSX2IP, SGK3, EXOC6, PLEKHG2

Column: pcbi.1010761.s009.xlsx-Epi_GEMs-V3255
Genes (45): QTGAL, ZC3H10, SH2D3C, SLCO2B1, PHKG2, EIF3C, RBM48, HEXIM1, DIDO1, STN1, GALNT2, MYD88, SLC38A9, YJEFN3, FOSB, ZMYM6, CAMTA2, JARID2, DNAJB1, MEGF9, CA2, AMPD3, SORT1, ITFG1, BCAS4, LYNX1, TPRN, ARL17A, OTULINL, NLRP2, FES, PCOLCE2, PLEKHB1, SERPINB4, POFUT2, WWP1, EMSY, RFXAP, SLC4A7, CTSV, PTHLH, TSLIG3C, NELL2, PDIK1L, NECAP1

Column: pcbi.1010761.s009.xlsx-Epi_GEMs-V3256
Genes (47): S100PBP, TRAPPC11, CASP2, FIG4, ZNF518B, LYRM7, MCM7, KANSL3, MYC, UBXN2A, EID2B, ZNF254, APOBR, DMTF1, SLC16A11, GBP1, TIA1, SERF1A, GSK3B, LENG1, PRKCH, TSLIG3B, ENPEP, FAAP100, GSAP, TDRD9, WDTC1, CAPRIN2, TPM1, TUBB2A, PDS5B, ERMN, ZNF836, AFAP1L2, KRT8, RASGRP3, NCOA3, CCNYL1, TNFRSF8, POC5, ODAPH, EPAS1, SENP5, NEK8, GCSAM, UACA, HTT

Column: pcbi.1010761.s009.xlsx-Epi_GEMs-V3257
Genes (42): BANP, CXXC1, MID1IP1, TDRD7, MX1, GABARAPL1, LAMB2, SLC2A1, ATG2B, PI4KB, EPAS1, ASS1, ZMYM6, BEX5, MKI67, DYRK2, DCTN4, TSC22D1, FOXP4, ZNF790, MMRN1, F13A1, SCAI, MFAP4, FMOD, TMEM170A, SMKR1, EVI5L, ZNF182, GPR162, DCP1B, CKLF, TMEM135, TAOK1, KPNA6, NMT2, NPIPA1, LRFN1, ZNF319, ZNF155, MED29, SEC24A

Column: pcbi.1010761.s009.xlsx-Epi_GEMs-V3258
Genes (47): FHIP2B, LYRM1, SLC7A7, CTBS, GAS6, YBEY, IL4I1, C1QTNF3, TTC39B, RPA1, NFATC1, C18orf32, ITPRIP, ZSWIM8, NLRC5, AMZ1, DAPL1, TRMT2B, CENATAC, CUL9, ARL17B, RPS6KA3, RNF19B, ZNF398, ZNF669, ACP6, LY75, SNRNP48, KRABD5, ATM, PRRC2A, UAP1, UBR2, BLTP1, CC2D1A, TRMO, CCND2, AKR1B10, NEDD9, ACAA2, STEAP4, SPTY2D1, RRM2B, ZNF383, MTG1, MYBL1, RIT1

Column: pcbi.1010761.s009.xlsx-Epi_GEMs-V3259
Genes (44): PPP6R2, RAPGEF6, KSR1, BTN3A3, GAPT, PDGFRA, TBC1D10B, CNOT6, ZC3H10, CTSC, RNASE7, IRF2BP2, CENATAC, PPP1R10, N4BP3, POU2AF1, TET2, FEM1A, MED1, RGP1, LMO7, RPAP1, ANK3, KIAA1143, FZD10, GSK3B, TRIM11, MXRA8, LZTR1, SENP3, ZNF333, RALGAPA1, P2RX7, SCAPER, NCOA2, RNFT1, SPEN, IKZF4, PGBD4, CHST2, GNG11, CWC25, PIGN, KIDINS220

Column: pcbi.1010761.s009.xlsx-Epi_GEMs-V3260
Genes (46): GTF2H2, FBXL20, TAF4, RELCH, JUNB, DDX60L, ITPRIPL1, RFXAP, ACSM3, LY6D, SENP1, LLGL2, EDEM1, BCKDHA, MMAA, PSD4, SULT2B1, AKR1C2, DIO2, OXSR1, UIMC1, OTUD7B, ODAPH, HPGD, ZNF281, ACLY, GABPB2, TAF13, DPYSL2, ZNF385A, TNK2, ZBTB7B, NOXA1, RNF157, RNF168, UBR4, C12orf76, FILIP1, SLC2A6, PRKACB, SRD5A3, HEG1, RPL23A, MTMR4, RIMKLB, BST1

Column: pcbi.1010761.s009.xlsx-Epi_GEMs-V3261
Genes (44): MNDA, USP53, GPD1L, C19orf47, MMP25, CRKL, HELLS, CMTM4, TMEM176A, PROCA1, LOXL1, SEL1L, PRPF3, PRAM1, PLOD2, DLG4, PI4KA, MTREX, GATAD1, FNDC3A, LDLR, ABLIM1, ZBTB49, ATOSA, CCNY, IL1RAP, STAT5A, HIPK1, USP35, KLF12, PDP2, GCLM, HYCC1, SEMA4F, TUBB4B, LYPLAL1, SNTB2, UBXN7, TPP2, MAPK14, TSC1, HEXD, CST1, KLHL20

Column: pcbi.1010761.s009.xlsx-Epi_GEMs-V3262
Genes (44): APLN, THAP7, NXPH4, CMTR1, IP6K1, PPP1R21, MTMR10, IL33, LSM14B, ACOT4, B4GALT1, ZNF92, TAF3, DEPDC5, CENPC, CD81, TUBB6, CD93, PTGDR, ATXN7, RAD51B, ARHGAP35, USP9Y, WASHC1, PPP1R16B, TSPAN5, SF3A1, CAV1, CCDC82, CXCL2, ZMYND11, HSPA1L, RAB33B, TRMT1, PIK3C2B, GLYR1, R3HDM2, CABIN1, PATJ, CSF2RB, UBE4B, ZNF275, RAB4B, ATF3

Column: pcbi.1010761.s009.xlsx-Epi_GEMs-V3263
Genes (44): SNX13, CMTR2, PLEKHA2, ACACB, CLSTN3, TMEM106A, EFHC1, SNTB2, BANK1, MSMP, DCAF5, ZNF592, IER5L, ADCK1, ZNF525, COG3, NUP98, ZDHHC20, PIK3CA, PIDD1, ZNF461, ACSL4, FMR1, ZNF296, MTMR10, VPS41, R3HCC1L, PLEKHA1, SUN1, MIIP, TRAPPC2, RNF24, TNPO3, ADHFE1, TBK1, LHPP, IER2, ETNK1, NIPBL, H2AC25, CLMB, PNPLA2, RARA, SCRN2

Column: pcbi.1010761.s009.xlsx-Epi_GEMs-V3264
Genes (45): FTL, WWP2, TUBGCP6, FAM217B, PSME4, ETV7, GATAD2B, ZNF107, ECM1, RHOB, R3HCC1L, NUPR1, BMP2K, BATF3, USP28, IGF2R, ALDH2, LBH, SRGAP2C, NOSTRIN, INAFM1, NISCH, ASB1, THBS1, CENPL, C6orf136, ZNF518A, CDK13, ST8SIA4, GPR68, AKAP17A, TNRC6A, NF1, WWTR1, ZNF540, NCOA1, GXYLT1, JDP2, ASPSCR1, C11orf71, KRT16, MPV17L, FGD2, ABHD18, CMTR1

Column: pcbi.1010761.s009.xlsx-Epi_GEMs-V3265
Genes (49): BLTP2, NEIL2, TNNI2, TMEM181, MYLIP, ZSCAN26, ATP13A2, CLOCK, THUMPD1, SWAP70, TIGD7, PRR12, KLF10, SLC25A40, OPA1, CATSPERG, PRR7, H4C5, BCL2L11, MPP1, APLNR, NR4A3, NCAM1, THY1, ZNF397, FSD1, ZNF669, OTULINL, CLEC4G, CXCL10, RAD54L2, SCAF8, SMCHD1, CARS2, IL6ST, RASGRP4, PLBD1, ARID1A, ZC3H18, TMF1, ARK2C, WASHC2C, LARP4B, NPPC, ALOX5, ZNF117, AMMECR1, BCDIN3D, KDM6A

Column: pcbi.1010761.s009.xlsx-Epi_GEMs-V3266
Genes (47): SMAD5, GPRIN3, IL13RA2, NTS, ZNF395, ADPRH, YOD1, SAXO6, SOX18, KYNU, GMFB, SORT1, TUT7, MARCO, KLHL12, TNFSF10, ZNF770, QRSL1, SOX4, ITGAX, CD83, SLC23A2, VPS13D, GASK1B, KLF8, IL1RAP, RSAD1, CCNT1, PAEP, PCGF3, FBXO9, VPS9D1, PATJ, CSNK2A2, GAN, MZF1, OTULIN, DUS2, SS18L1, NEU1, ZNF222, CEP135, KRT17, NOTCH2, MKNK1, CREB3L2, PTPRE

Column: pcbi.1010761.s009.xlsx-Epi_GEMs-V3267
Genes (46): ZC3H4, SACM1L, SIMC1, KLHL24, CEP128, TRAPPC11, SYMPK, TCEANC2, HSPH1, TMEM40, TM7SF2, TTLL4, SNAP47, QSOX1, ALDH1A1, WDR44, TGFBR3, TTC22, CCDC144A, CPEB2, ZNF773, ZNF484, USP7, ARID2, FAM43A, SBNO2, DDX3Y, ODAD3, ACADSB, HIRA, TK1, COL3A1, LYSMD3, TCF7L2, TNRC18, RPGR, RBM12B, SUGP2, MOSPD2, TSGA10, PLPP1, ARL4A, PAN3, MMRN2, R3HCC1L, AMN1

Column: pcbi.1010761.s009.xlsx-Epi_GEMs-V3268
Genes (42): RRAGB, ING3, KANSL1, PRKAR2A, FBLN2, ID4, EIF4E3, HIC2, VPREB3, HSPG2, SYTL2, GALK2, GMCL1, ZNF227, MDK, TSPAN2, GPR160, TATDN2, ZNF554, ITGAE, A2M, ITCH, ZFP30, ATAD2B, RNF220, PARP6, ARAP1, UIMC1, ZNF569, ST6GAL1, ZSCAN26, HSPBAP1, FN1, DGKA, ORMDL3, BMPR2, CEP126, UBA7, USP47, RAD9A, ZBED6, PI4KA

Column: pcbi.1010761.s009.xlsx-Epi_GEMs-V3269
Genes (46): CD8B, INTS1, HIRA, INO80D, HSH2D, CYP4F22, FBP1, CCDC71L, INPP5F, MGLL, TMEM62, INAFM1, BCOR, MBTD1, ANKRD52, SYP, SBNO1, RPS6KC1, PPM1K, LY86, AGPAT3, FES, FOXO3, CXXC5, ZBTB21, ABI3BP, CCNB2, MACC1, METTL3, CD6, SMAGP, ZNF527, RPUSD2, TCTA, INPP5A, CXCL3, ZDHHC17, NR4A2, PIGG, KBTBD8, RUNDC1, COL5A3, SOCS5, CASP2, FMO5, LAMA3

Column: pcbi.1010761.s009.xlsx-Epi_GEMs-V3270
Genes (43): FCF1, RAB2B, BTN3A1, SRCAP, NOMO1, TMEM191B, CA5B, D2HGDH, LYST, PI3, DMXL2, WDR7, KANSL1L, WDR89, LACTB, TDP1, IL33R, KDM6A, NBPF15, CDA, NHLRC4, YPEL2, FOXJ2, TRERF1, PECR, HPS1, RNASE7, ANKH, STAM2, ANKRD37, PARD6A, DIAPH2, STX3, ATXN1L, PARP8, STAT5B, ODAPH, MCRIP2, CABIN1, MED29, SYP, CYRIA, ZNF514

Column: pcbi.1010761.s009.xlsx-Epi_GEMs-V3271
Genes (43): SLC2A13, ZNF787, CNOT8, BCL6, IL10RA, ST3GAL5, PROX1, RHPN1, KCTD12, ZNF385A, CLU, ID4, GALT, KMT5B, KLK10, CPVL, DCTN4, ZNF33A, CXorf65, INTS3, TMEM158, PGD, AKAP10, TRERF1, TAF13, TMEM200A, POLK, ARL4A, ZNF569, BCL2L11, NEDD1, SMARCC2, PGBD4, ZNF184, SDC4, FGFR1, APOBEC3A, LRRC28, TP53I11, WDR44, ARRDC3, MYL2, PIK3CD

Column: pcbi.1010761.s009.xlsx-Epi_GEMs-V3272
Genes (43): KLF8, METTL18, UBE2G2, STRADB, MAL2, NT5C3A, CMTR1, PARP8, INAFM2, SEMA6B, SOCS3, TRIM14, INO80B, JAM2, CUL3, CEMIP, SFSWAP, DKK3, STXBP4, ITGB4, INTS6L, C12orf76, WDR48, AKR1C3, ORC2, ATXN7L3B, DDIT3, ACE, ENO3, KRT86, SLC31A2, TXNDC11, KCTD18, MYSM1, CBLL1, CCNG2, ZBTB38, TPPP3, MEOX1, ZKSCAN8, GCHFR, DCN, CYGB

Column: pcbi.1010761.s009.xlsx-Epi_GEMs-V3273
Genes (43): H1-3, NUP107, TYMS, GPD2, HPGDS, UVSSA, RBM34, TM4SF18, MYLIP, RASA3, GIMAP7, SLC11A1, CUTC, ICA1, FBRSL1, RNF113A, UBR1, PDE4A, IL33, SESTD1, CTSO, DGKH, MKNK2, FANK1, NBPF15, MDFIC, JDP2, GSK3B, TM4SF1, MAP1B, CAPN3, LIPE, DENND4C, FAM199X, NRF1, CRCP, KRT17, TMF1, U2AF1, SYNPO, GDPGP1, ATP6V1B2, ZNF816

Column: pcbi.1010761.s009.xlsx-Epi_GEMs-V3274
Genes (45): XCL1, CKM, CCDC126, PABPC1L, CLSTN1, TIMP1, TMEM100, DBF4, AREG, WWP1, DES, RCOR1, RIT1, ZNF230, TBPL1, PIK3C3, KLHL25, ATP10D, RXRA, GTF2IRD2B, CRIM1, PFKFB4, TRUB1, SFR1, MAST4, STEAP1, ABI3BP, DNAJC10, H3C10, MAPK11, CARF, SLC35E2B, PUM1, ZKSCAN8, CIC, AUTS2, EXD3, TMEM40, C1GALT1, ITIH5, CCDC97, SPATA2L, CCAR2, CLEC4A, NPRL3

Column: pcbi.1010761.s009.xlsx-Epi_GEMs-V3275
Genes (42): ZNF273, NUDCD3, CENPM, ADGRE2, ARL5B, KLF16, IQCB1, CAMK2D, TUBB4B, TNFRSF12A, GOLGA7B, CMTR1, TASOR2, TINAGL1, TSC1, SMPD1, KLF8, CTSZ, ARHGAP19, STX16, SEMA6B, TNNI2, SETDB2, TNFRSF10A, NUP210, STRN, B3GALT4, TTYH3, MYL1, DPP4, CCL28, FBXO46, MAP2K7, COCH, HNRNPUL2, ZNF559, PPP1R12B, BANK1, SLC25A30, PLCG2, TNFRSF4, CCRL2

Column: pcbi.1010761.s009.xlsx-Epi_GEMs-V3276
Genes (42): PCNX4, ACTC1, BAMBI, ATE1, MTG1, BICC1, ABHD15, ZBTB21, DHX37, RNF168, LAMA4, C1orf21, CBFA2T2, PCNX2, IRAK4, CLASRP, SYT5, LRRC7, PLOD2, PANK4, MVB12B, PTGR3, SEZ6, MRPS24, SCG5, GPX3, MANBA, SLC7A6, TASL, FSCN1, ZNF507, ZNF510, SULF1, TLE3, INSIG1, RNF14, ATF1, NPPC, SLC16A7, GOLGA4, LMOD3, RASGRP3

Column: pcbi.1010761.s009.xlsx-Epi_GEMs-V3277
Genes (46): OPN3, OSGEPL1, CCDC152, PIGG, TLR2, ITFG1, VRK3, RAP1GDS1, ATMIN, MYEF2, IGHMBP2, CNOT10, CDKN2AIP, HSPA1A, BEST1, GSTM3, FNDC3A, GDPD1, RESF1, NEK4, SIN3A, TRPM2, RUNX1T1, OXNAD1, SIGLEC1, SNIP1, ZSCAN9, XYLT2, PIM2, INPP5K, MSL2, KMT2B, RAD17, CGRRF1, SH2D3C, RECK, SPINK5, MMP19, RAB33B, PNP, ITFG2, KMT2D, PABPC3, PKIG, RAB2B, RBM12B

Column: pcbi.1010761.s009.xlsx-Epi_GEMs-V3278
Genes (45): NAA40, PCSK1N, ZSCAN26, RFTN1, HOXB3, UHRF2, PRRC2A, OLFML2A, MLLT11, GAK, ZCCHC3, ARSD, RRM2, RYBP, ZNF678, RASSF3, ZNF646, NOTCH2, AKR1B10, FAM76B, SPRTN, RAPGEF1, PPFIA1, ZNF445, SLC20A1, OXSR1, TTL, ID1, KRT1, DIS3L2, SYMPK, KRTDAP, CNOT4, PRELP, CCDC144A, IRGQ, TUBB2A, SOS1, FCHSD1, COXFA4L2, XPA, PPM1M, GRK3, ZNF699, CD34

Column: pcbi.1010761.s009.xlsx-Epi_GEMs-V3279
Genes (44): TOP3B, LGALS2, APMAP, TMPRSS11A, BCL9L, TCF20, KIF1B, POLR3A, CXCL8, COL18A1, AGA, PITPNM2, EPM2AIP1, HECA, PTER, BRD10, ZBTB20, MCF2L2, NXF1, ZNF451, FNDC3B, CNEP1R1, MDC1, KDM4C, CEP85L, SYK, TENT2, RANBP6, TRIM35, BCO2, LMTK3, PHTF1, SIPA1L3, STK38L, MRPL38, TTC13, TUBD1, MTMR4, DCLRE1C, CSTF2T, BRF1, ATP10D, AP5B1, MAML1

Column: pcbi.1010761.s009.xlsx-Epi_GEMs-V3280
Genes (42): DDX39B, NT5C2, CYSRT1, TPD52, ZBTB44, DPP8, PHF6, TUBD1, ZNF799, DMXL1, JCHAIN, ZBTB35, TMEM88, STX16, COL5A1, SLC2A6, WDR83, ZNF628, ZNF583, IL36G, RNF130, MGP, SERTAD2, CHI3L2, ZBTB18, TBC1D5, PMAIP1, PRR7, PGAP1, PHTF1, RNF41, SMAD7, ZFYVE28, LIMA1, GNB4, GPCPD1, PTGER4, BCKDHA, FAM110D, GSTM3, ABHD3, H3-5

Column: pcbi.1010761.s009.xlsx-Epi_GEMs-V3281
Genes (46): SST, RIN2, SLF1, RYBP, MAGT1, LOXL2, RPS3, CXXC5, SLX4, FAM221A, CCND1, NOL9, PRMT9, ZNF419, TNFRSF12A, METRNL, TMLHE, UBE2Q1, NPRL2, PECAM1, COG8, TNFRSF9, JHY, ATP1B3, TSC22D1, SHLD2, SNAP47, VPS8, SLC38A12, ZNF263, PELI2, GGT1, USP12, TRIM4, SUPT20H, LGMN, SEC23IP, SUZ12, RABL2B, BLTP2, KDM2A, METTL16, SH3BGRL2, TMPRSS2, ZBTB48, SETD4

Column: pcbi.1010761.s009.xlsx-Epi_GEMs-V3282
Genes (45): CD2, ALKBH6, ZNF248, SCN1B, P2RX5, GTPBP10, HELZ2, HACE1, CEP192, LEAP2, CARF, LRRC8D, MAVS, AP5Z1, BLTP3B, UBOX5, ATP6V1E2, A2M, NR2C1, PTCH2, BMF, PRKX, MAGIX, MED23, RIC1, CNN3, GGT5, MAP3K10, AGPAT3, TUBGCP6, ACBD4, SMG7, ZDHHC21, PLAUR, TRANK1, IRAK4, ANO9, MEST, CYP4V2, TBC1D14, S1PR3, TUG1, SNAPC4, ABHD15, TUBGCP4

Column: pcbi.1010761.s009.xlsx-Epi_GEMs-V3283
Genes (42): POFUT4, LYRM1, PRSS8, DCP2, PTPRB, INTS8, PRPF3, ZNF628, CDKN3, CHIC1, IL32, LTBP4, GBP1, MFGE8, ADNP2, ENGASE, CD1C, UBR3, PHF2, WIPF2, BRD10, NCOA7, E2F3, ARMC7, BCL6, CRIP2, SLC2A3, DPY19L3, NFATC2, CCL17, ANKRD44, OLIG1, MVB12B, GEMIN7, ABHD15, KLHDC1, DNAJC13, PHLDB3, INAFM1, CFD, KRT6B, NGLY1

Column: pcbi.1010761.s009.xlsx-Epi_GEMs-V3284
Genes (41): VPS41, RNPC3, RPAP1, ZNF808, CHST15, SLCO4A1, GALC, ZNF783, SNX29, ERCC6, FOXO1, TMEM33, ZNF124, EGFL7, ANKRD13A, THBS1, ARHGEF9, NUDT7, PRRT2, PHTF1, HDAC9, CLK4, TRIM73, SLFN13, QTMAN, MTHFSD, ARHGAP25, PTP4A3, DTX3L, IFIT1, C2orf68, GIMAP6, ZNF770, ZNF184, RPS6KB1, SERTAD2, VMAC, APMAP, RHBDD1, EBLN2, UBXN7

Column: pcbi.1010761.s009.xlsx-Epi_GEMs-V3285
Genes (45): CCL7, RASA3, KBTBD2, TMEM91, POM121C, MRTFB, PACSIN1, CDYL2, INPP5F, MDFIC, SRGAP2, ZFP90, PCYT1A, COG5, DICER1, NOTCH4, SPINK6, GOLGA8B, TBC1D20, S1PR2, NAA30, TSPYL4, CNNM3, CLEC16A, LAX1, ARHGEF7, MRPL53, FAM13A, MMP17, CDC42EP3, CYB561D2, NCF1, KRT15, ERCC6, CTBP2, ARSA, SNAI2, PGAP6, ZNF333, TC2N, PPP2R5A, PAXIP1, ITM2A, PIK3CB, NRG1

Column: pcbi.1010761.s009.xlsx-Epi_GEMs-V3286
Genes (45): ASCL2, SDR42E2, DLC1, MLLT11, FKBP15, VNN1, SS18L1, PIP5K1B, CHCHD6, AP3S2, SUSD1, TNFRSF25, DUSP6, LYG2, HCFC1, KIAA0513, ITPK1, LY86, PGAP3, HBEGF, PTCH1, AP5B1, GPNMB, SEC31B, IL12RB1, ABCA5, DTNBP1, POGLUT1, NOD2, MAPDA, PREPL, NR4A2, HELZ2, PIM2, PANK2, LIF, GOLGA8B, PDPK1, ZNF319, RNASE1, YY2, NHERF2, PAN3, DYRK1B, RP9

Column: pcbi.1010761.s009.xlsx-Epi_GEMs-V3287
Genes (42): PNPT1, ZNF836, ETV3, TCTA, SCGB3A1, ZNF550, CCDC82, CLEC7A, BEND7, LOXL1, POLG2, LTBP4, ZNF10, EVI5L, TMPRSS11E, CCDC28A, ZBTB35, TRIM35, TBC1D20, RPA4, PPM1A, APOBEC3C, H4C5, ATP5MGL, ZDHHC20, ZNF780B, AZI2, SESN2, ZKSCAN8, TMEM60, ZNF507, FPR1, PRH1, SLC37A3, PHF2, TANGO6, KLHL24, DRAXIN, HARBI1, XRCC4, KLF16, TLE1

Column: pcbi.1010761.s009.xlsx-Epi_GEMs-V3288
Genes (43): FOXJ2, SHISA2, S100A16, MFGE8, SERPINB8, CLCN5, SSTR3, ERMP1, TM7SF2, CXCL6, TGFBR1, RTN1, ZFYVE16, DEFB1, PLXDC2, COG2, TMPRSS11D, UBR3, NICN1, CLK4, MYCT1, PROCA1, CYB5D1, TARBP1, SLC2A4RG, FUCA1, C6orf136, ISG20L2, IL4R, ZNF839, VPS50, ADA2, NUAK2, KIAA0930, ZDHHC18, SLC38A7, EIF3C, SLC7A7, ATP8B2, LRIG1, IGHMBP2, GNL3L, KYNU

Column: pcbi.1010761.s009.xlsx-Epi_GEMs-V3289
Genes (45): INPP5A, PCIF1, ST6GALNAC6, IFIT2, CLCN5, POLM, GABPA, PTGER2, PRXL2A, MIDN, GM2A, HEATR3, ZNF552, ZBP1, ECHDC2, TENT4B, CD81, EHMT2, ZC2HC1C, LRRK2, SLAMF9, NPC1, DYNLL2, PHF6, BASP1, STMN3, ACVRL1, RAB1B, DENND4A, PHLDB3, STN1, SMARCC2, TP53INP2, SLMAP, FBXL17, ZNF76, EEIG2, CENPV, CADM1, ABHD14A, ZNF587B, INPP4B, RALGAPB, IRGQ, HEATR1

Column: pcbi.1010761.s009.xlsx-Epi_GEMs-V3290
Genes (46): CYBRD1, TRMT13, ZNF319, TNFSF15, SRGAP2B, SFN, TLK1, ZNFX1, ZKSCAN2, BCDIN3D, ARK2N, DDIT4, DENND10, SNAPC1, SEPSECS, FAM221A, TRAF3, TTC22, SUMO4, CLMN, GCLC, ARHGAP25, AKAP8, PKIB, APPL1, LCOR, CST3, ERAP1, H2AC25, S100PBP, CORO1C, DENND6A, ZNF274, RNPC3, LYRM7, PXDN, PLCB1, GTPBP10, PKN2, PIK3AP1, RELT, C2orf76, CDCA7, FOXO3, FAM13C, SUZ12

Column: pcbi.1010761.s009.xlsx-Epi_GEMs-V3291
Genes (44): ARHGAP19, B4GALT5, ASGR1, KIF20B, RFX5, HMGCS1, CHD1L, UBOX5, ZEB2, TMEM65, CDAN1, VCPKMT, KCNJ2, SMC1A, WDR76, KAT6A, ID3, TMT1A, RDH10, ZCCHC2, CLEC4A, NFATC2IP, PPFIA1, PARD6B, ZBTB21, CTBP2, PDP2, PELI2, LMNB1, PREPL, EMP1, EXOC4, CSF3, AEBP2, POMT1, TNFRSF8, PLEKHH2, S100A9, TF, CLCN7, FRMD3, COP1, ARHGEF40, ZNF274

Column: pcbi.1010761.s009.xlsx-Epi_GEMs-V3292
Genes (40): JUN, RNF113A, RBM33, GON4L, IRGQ, DMGDH, PIKFYVE, PIK3C2B, ZNF502, YTHDF1, THAP1, LIG4, LRRC8D, NKRF, NFIB, LMBR1L, NPRL2, NFKBIB, SUPT20H, SCAI, RHOV, INO80B, UBQLN2, VPS33B, ZNF776, NTNG2, PLEKHO2, KDM5C, TECPR1, ASTE1, SPATA6, TMEM87B, SBF2, MXRA8, CLU, MYL1, TMPRSS11A, TRAK2, RIC8B, SNRNP48

Column: pcbi.1010761.s009.xlsx-Epi_GEMs-V3293
Genes (45): NACC2, BEX2, PODXL, ZNF700, SNX9, ZFP62, PHC1, MTMR12, AMT, TSC22D2, HDAC7, RASA2, IRAK2, PTPRB, AJM1, SKI, PDK1, CNOT10, RNASE1, B3GNT7, RFWD3, TRIM39, RABL2B, GJB2, MSRB1, HYPK, GCC1, ARHGEF11, ZNF516, RNF111, EFR3A, TRIM73, KIAA0319L, THAP12, ZNF569, STRIP1, FBXO28, UXS1, IRF9, GLMN, HES1, DBT, SEC24B, DUSP5, TAF4

Column: pcbi.1010761.s009.xlsx-Epi_GEMs-V3294
Genes (45): PELI2, FAS, AQR, PLK2, ZCCHC24, CYB5R5, S100A9, LIMA1, RIMKLB, PTPRO, HYPK, KICS2, AP4S1, BLM, USP4, TRIM52, DHX38, SPON2, PATJ, TMEM107, AFAP1L2, CASD1, ZFP30, VSTM1, TRIM59, DPP8, STK39, TENT2, TNNI2, HEXD, CCDC97, ABCC10, CNNM2, ACSL4, FAABTP, TACSTD2, RECQL, CORO1C, HSPA1A, AGMAT, CLK4, TMEM182, PRR12, CDAN1, SMCHD1

Column: pcbi.1010761.s009.xlsx-Epi_GEMs-V3295
Genes (45): RAB3D, WASHC4, TSLIG3B, BRPF3, FSAF1, TNFRSF4, CRISPLD2, ARMC8, SGMS1, HSDL1, RASSF6, TBP, KRT13, POLR2J2, MYBL1, FABP4, GPRASP1, GPAT4, ERP27, VPS54, NMB, UPP1, BROX, USE1, PPM1A, VIPR1, CDAN1, SERTAD3, CXCL3, PDPN, OLFML2B, DEFB1, FRMD8, GALNT1, MAP1LC3A, ATXN1L, LYSMD3, PCED1B, FKBP15, TK2, CDKN2C, ACTL8, ZFR, H2BC21, CNOT10

Column: pcbi.1010761.s009.xlsx-Epi_GEMs-V3296
Genes (42): GLE1, PROB1, PPM1F, RPA1, TIMD4, ZFX, TPK1, TMEM267, ITGA10, U2AF1, RDH10, FBXO31, GMEB1, TRAPPC2, ZNF41, FAM167B, PDK3, OGT, NINL, RHOV, EEF1G, LYN, ZNF234, ELK3, MAP3K1, CCN5, DUSP5, TRRAP, ARMC7, ZNF44, TMCC3, ZNF254, MSL2, IFI30, CYB5R1, GLYR1, TNFRSF8, KMT5B, PRPF3, SEMA6A, RBM14, HMOX1

Column: pcbi.1010761.s009.xlsx-Epi_GEMs-V3297
Genes (45): RANBP2, STIM1, CEP295, TENT2, PLXNC1, PUS7L, ATF2, PTGR3, PIK3C3, PRKAA1, HTRA1, POLH, PRRT2, TIE1, CCNK, CD24, ASGR1, ORMDL3, SLC26A11, FNDC1, TSPAN4, ATF5, KIF2A, ITGB6, ZNF500, SNTB2, MAGT1, ZCCHC8, MTRFR, HPS3, PGGT1B, C1GALT1, LFNG, LINS1, GASK1B, GMPR, DDIT4, ERCC5, ARIH1, FAXDC2, ING3, NCF4, EXOSC6, C11orf71, ULK1

Column: pcbi.1010761.s009.xlsx-Epi_GEMs-V3298
Genes (41): STK39, ZFP14, WDR27, HERC3, SPATA20, THADA, SOCS3, ACAT1, TTC21B, ZNF675, CPQ, PLCB1, ZNF25, PDGFA, TIAM1, NAP1L5, THBS1, DXO, FAR2, TRAPPC14, DIS3L2, PIBF1, HELZ, TNFSF13B, NDRG2, STAU2, SH2D3A, ALPL, DTX3L, DCTN4, PLAT, PIF1, CGAS, MINDY2, MYCL, HEATR5B, ZNF624, S100A12, LRRC28, HES4, PI16

Column: pcbi.1010761.s009.xlsx-Epi_GEMs-V3299
Genes (44): NT5C2, SLC16A11, UVRAG, FAR1, TMEM260, MFAP5, CSGALNACT1, BCAM, YPEL1, ITM2A, PTCH2, KLK10, FASTKD5, STAT6, NECAP1, ABR, KLF9, FBXL20, POLR2J2, CHI3L1, SLC5A3, MAN1A1, ADAM19, STX3, CENPC, ZNF567, TMEM168, HSD11B1, HOXD9, HFE, IST1, CRADD, SKIC3, KIAA2013, TXN, NIBAN1, CHN1, HMOX1, KLHL12, ZCCHC10, PNPLA8, RNF14, SYT11, TCP11L2

Column: pcbi.1010761.s009.xlsx-Epi_GEMs-V3300
Genes (41): ZBTB21, FLCN, PTAFR, PFKFB4, PTER, AKAP5, SULF1, GCHFR, CLDN10, IST1, CEP162, HARBI1, INHBA, TNKS2, CNOT10, TMEM255B, MS4A2, ING3, ZNF740, UPP1, DCAF8, COG1, ITGB6, CEP350, LYPD3, GPR141, GZF1, ABHD15, GAS7, SLC25A44, ZNF611, RHCG, FN1, SYT15, WFDC1, ARL14EP, APOL2, SENP6, CNST, ECM1, ATF1

Column: pcbi.1010761.s009.xlsx-Epi_GEMs-V3301
Genes (44): CLK2, TARBP1, NCOA1, PATL1, ANGPT2, HFE, DDX51, PLEKHA1, FICD, RGCC, MT1G, CPEB3, BRAF, ZNF708, CAPG, ASXL1, NEDD1, NPLOC4, PTCH2, WBP1, RC3H1, CEP135, ATXN7L1, HAGHL, USP18, NSUN5, PRMT2IP, ASB7, RAMP1, SORBS2, PLEKHA2, VAMP4, HNMT, LIMA1, UBR1, RREB1, MMGT1, GPAT3, CDH13, TTC33, GNB4, NBPF3, ADGRG1, PIK3CD

Column: pcbi.1010761.s009.xlsx-Epi_GEMs-V3302
Genes (42): TENT5A, ARL17A, TNPO3, LYAR, USP47, SLK, MXD1, TOP3B, DBT, FABP4, S100PBP, POLD4, WNT5A, MTMR11, UBR2, ASTE1, DHRS1, DYNC1LI2, RXRB, LRP3, UPF3B, STYX, MEI1, CCDC184, CENPL, CTSG, ZNF83, WWTR1, ZNF692, MLXIP, NFATC2IP, CENPC, FBLN1, TPPP3, CIC, DPF3, MBTPS1, CYSRT1, FLT4, DIS3, IL18R1, CUL3

Column: pcbi.1010761.s009.xlsx-Epi_GEMs-V3303
Genes (45): G2E3, MEST, ACOT4, DYRK1B, GGT5, IL6, RRAD, ZBTB24, VTI1A, RELCH, SPRTN, NPRL3, CLDN11, NBPF12, THAP5, URGCP, PARP16, SLC25A53, ZBTB21, ENO3, PIK3C3, ZNF467, VMO1, GGA2, DHX40, CHD8, ZNF514, TNKS, COL7A1, ZNF28, BACE2, EML3, PPIL2, PRKCD, SERTAD2, ENPP2, CD6, KCTD18, ATG16L1, ZNF92, PGPEP1, PECAM1, ELAPOR1, ZNF830, IGSF22

Column: pcbi.1010761.s009.xlsx-Epi_GEMs-V3304
Genes (45): ZKSCAN8, RCHY1, DOCK10, ATG7, DNAJC10, TCOF1, RSKR, ENG, PWWP2A, DISC1, TLK1, ITIH5, NEK7, WDR59, MBD5, C17orf67, PACS1, MAPK14, STXBP4, PHLPP2, ZNF316, USP19, ACAP3, TDRD9, MYO15B, GIGYF1, TMEM144, ABCA4, NICN1, DGAT2, MRE11, PLEKHA1, MTMR9, ZNF302, TCEANC2, TAOK1, NEMP2, ADAT1, MRPL1, SLC2A4RG, KDR, EEIG2, SLC35A3, NBPF9, CCL8

Column: pcbi.1010761.s009.xlsx-Epi_GEMs-V3305
Genes (40): TTF1, MFSD11, LTC4S, FAM221A, H2BC11, KYNU, ADAMTS2, CD72, UGCG, ZBTB37, PAQR6, TRIM59, CMKLR1, RHPN1, KLK5, GNS, VPS53, S100Z, ZNF707, CXCR6, RBKS, ZNF282, MTFP1, ANO6, GALK2, ZNF184, USP38, ERO1B, PRKCD, IRGQ, CLASRP, NUP160, KCNN4, ANKRA2, CCL11, TMEM45A, MICU2, VPS9D1, PXN, PLPP5

Column: pcbi.1010761.s009.xlsx-Epi_GEMs-V3306
Genes (43): COL5A2, NINL, MAML1, PHLDA1, ABI3BP, ADM, MTREX, EGR3, KANSL1, INSR, PIGG, UACA, AGR3, GADD45B, DST, GADD45A, SETDB1, KLHL28, ZYG11B, AMY2B, IL1R1, OLFML3, FBXO21, ZNF14, ANKH, CMTM2, BCL2, EPG5, UBE2C, TCEANC, RMND5A, MICU2, MT1M, ZNF550, PRDM15, SPRR2G, KBTBD7, ZNF740, PRSS23, SUPT3H, ERCC5, MPZL3, CPVL

Column: pcbi.1010761.s009.xlsx-Epi_GEMs-V3307
Genes (43): ZNF524, PHTF2, ARL8A, RARRES1, GLCCI1, CH25H, CLDN5, PPIC, TNFRSF25, MAP2K7, TRIM4, TP53INP1, ABHD14A, KCTD13, APOBEC3C, KLHL25, BKGD, TNFSF14, PANK2, CHST13, GPR82, DUS2, NFAT5, TM7SF2, GLYR1, UBE3D, SNX27, AGMAT, MIGA1, PLPP1, PFKFB4, ZNF304, P4HA2, OTUD7A, WDR76, SOSTDC1, PLA2G6, KLK8, CDKN1A, TMEM71, CDYL2, PXYLP1, TSLIG3B

Column: pcbi.1010761.s009.xlsx-Epi_GEMs-V3308
Genes (43): POC5, MBOAT1, AP3S2, ZFPM1, SH3BP2, PREPL, KREMEN2, ZNF764, TTC12, GADD45B, REXO1, TEPSIN, CPNE8, ZNF573, RPS27, TMSB15B, COX18, ZNF8, PTCH2, BOLA2B, IL11RA, DUSP1, ZNF707, PXN, ELMO1, HRH2, LUM, CXorf38, ACTR3B, RPTOR, STEAP1, OTUD5, SYNJ2BP, MTHFR, GALNT11, MID1IP1, KMT2D, INPP4A, HIP1R, CUL9, STXBP3, KDM5D, USP6

Column: pcbi.1010761.s009.xlsx-Epi_GEMs-V3309
Genes (45): TSLIG3C, ATXN1, SMYD4, ZNF248, LAMA3, PNPLA2, MAGT1, MRPL53, TRMT10B, ACTC1, HACD1, ALDH3B1, NUP107, SWSAP1, TIMP2, OLR1, MBD6, DNAJA4, ANGEL2, SLC30A1, ADNP2, METTL17, UVSSA, DDX10, RDH10, AJM1, POLM, INPP4A, VEZF1, GZMA, ME2, CENPW, PBX3, STX12, ZNF559, SAP25, NPEPPS, HAVCR2, PDK4, ZNF184, KDM5D, PNPLA6, TOX, CIITA, IL1R1
